Paper: PMC5643110
Source: Rummagene, which extracts columns of genes from supplementary tables. Genes are given as human symbols even where the study used another organism, and not in the table's order.

Column: pone.0186383.s001.docx-0-Locus
Caption: Distribution of HLA alleles observed in the juvenile MG patients compared to controls.(DOCX)  Click here for additional data file
Genes (5): HLA-A, HLA-B, HLA-C, HLA-DQB1, HLA-DRB1
